Paper: PMC10754138 (part 2 of 2)
Gene lists read by software from the paper's tables and supplementary files (Rummagene). Names were converted to human gene symbols, whatever the organism studied; row order is not kept.

Column: ADVS-10-2303913-s005.xlsx-Table_S3d-Unnamed_5
Caption: cell type, showing both intraindividual and interindividual variabilities in cell proportions (Figure 1D,E, Figure **S3**)  Supplemental Table 3  Click here for additional data file
Genes (1410): RASSF5 SH3BP2 ATOX1 CD79B SAR1B SBNO1 PRKCB CIAO2A ILF2 ATP5MG SDF2L1 MARCKSL1 LPIN1 IFT57 UBE2D3 ZNF267 NICOL1 NIBAN3 G3BP2 FCGR2B ANXA4 TSPAN13 UBE2J1 CHD1 RPS23 NDUFAF3 TLE5 UQCR10 ANXA5 NDUFAB1 HNRNPK ADGRE5 KIAA0040 KDELR1 ANKRD44 RPL37A BIK TNFRSF1B ATP5MF EIF1B GCSH HLA-E UQCRB UAP1 NXPE3 NR4A1 FLNA RPLP1 CAV1 TRIB1 OSTC LYPLAL1 H3-3B PGLS TENT5A THEMIS2 KCNK6 RCSD1 IDI1 RAN UBE2L6 EGR1 PECAM1 NT5C3A HNRNPF SNX3 EDEM2 NSD3 FOSB CD180 RNASE6 TFEB CANX PGK1 PSMB2 TEX9 MIDN HLA-DRB5 SYNCRIP RPS29 STT3A RPS5 KPNA1 SLC7A5 CYTIP CLPTM1L RGS1 NAAA LAMTOR3 COMMD6 ACTB UQCRQ SLC38A10 EIF4G2 SERPINB8 NCF4 ARPC2 LAPTM4A GRHPR FBH1 LAMTOR4 OSTF1 SEC13 CEMIP2 CLEC2D CALM1 FCRL2 HSPA1A PPIB UCP2 MEAF6 GBP5 HLA-DRB1 ZNF318 HSD17B8 ROMO1 RPL35 LRRC59 VPREB3 SCPEP1 CHMP4B CDV3 ZFP36L1 CDC40 CDKN1B IRF2BPL SFT2D2 JOSD1 CD70 GSPT1 PAX5 SESTD1 WTAP MT-ND1 SLAMF7 SLC2A3 DNAJB11 GABPB1 JAZF1 SLC25A6 PARM1 EDEM3 CCT5 BMP8B TYMP TRAF4 SHISA5 RPS21 GDI2 JUP ICAM2 CCR7 MYDGF AP2S1 ERLEC1 SRPK2 BNIP3L TUBB LRRK2 KCNA3 SSR4 LY6E UBE2E2 ITSN2 SERPINB9 RPLP2 PEBP1 MYCBP ZC3HAV1 GORASP2 PHKB NUCB1 ISOC2 GPSM3 LHPP CD69 TMEM123 TUBB6 C11orf24 SERPINB1 CHD4 YTHDC1 SYPL1 RPL18A PRCC SLC25A5 TSPYL2 SEC61G MARCKS CCND2 ADD3 SPIB PABPC4 CFLAR GTF2B QRSL1 SELPLG DERL1 RPS11 EIF4A3 CBLB GNG7 RPSA RPL34 TBX21 ASAH1 EML4 ZFP36 SPN NFKBIZ CFL1 STK4 PNISR SUPT4H1 CUTA PTPN1 CHMP1B PDIA4 TNFRSF13B FCRL5 CD63 COPE CLEC2B CLMB PTPN2 MARCHF1 CYB5R4 ID1 GLRX MT2A COPS9 TRIM22 LSP1 GABARAPL2 HS3ST1 LSM14A TTN NDUFB11 SRSF3 H2AZ1 GRB2 TCEA1 NDUFV2 ARPC3 SOD2 KYNU CAMK2D SERTAD1 MNDA LYST CXCR3 NKG7 HPS5 DNAJB9 ATP5F1B SND1 ARL4C MESD POU2AF1 DYNLRB1 EEA1 SLC50A1 ZNF296 HLA-DMB DNAJA1 CSRNP1 RBM3 ANP32B ZCCHC7 LTB TXN ITM2B PPA1 REEP5 CDK2AP2 NUFIP2 CHD3 RESF1 ANKRD13A DNAJC3 STAP1 CHCHD10 PLAC8 LGALS9 TMEM179B PARP15 RGCC GPR137B SPCS2 RUNX1 ATP5PF GSAP GCNT1 LTA4H ATF5 DSTN MLEC DPEP2 MS4A1 TUFM RASGRP2 CNFN CD48 PPP2CA NUCB2 WARS1 TOPORS TPI1 HLA-DOA BSG SELL SLC20A1 RPS8 CNN2 HYOU1 RPL36A BASP1 PLPP5 YBX1 RUBCNL SAT1 DBNL TGIF1 CTSS ARID4B TRABD CDCA7L SLAMF1 TMEM167A IFI16 HERPUD1 PTPN6 LILRB2 MAX SATB1 GPRC5D CMC2 FTH1 SEC62 UQCRFS1 SCIMP RPL36AL DAD1 P2RY8 H2AZ2 POLE3 STX7 RNF141 PLSCR1 SNX22 LRRFIP1 NDUFS8 EMC7 LUC7L2 UBC HSPD1 STOML2 MRPS24 DAAM1 ERGIC3 LCN8 SIGLEC6 H1-4 ATP5F1C LTA PSME2 S100A10 ZFAND5 SRPRB FOXP1 TAP1 PARP14 HSPA2 CSGALNACT1 CD47 PLEKHF2 DNAJB1 MGAT1 TRAPPC5 CCND3 IL32 CARD16 RPS26 MEI1 CALHM6 RBM38 TCP1 PCDH9 SF3B5 SLC3A2 DDX21 SERP1 BANK1 CXCR4 RASGEF1B BHLHE41 CKAP4 TSPAN3 NDUFB6 ADAM28 INTS6 PTMA PDE4D RSL1D1 ITGAX NCLN AEBP1 AHNAK TXNDC11 ARF6 TRAPPC1 HIPK2 RALGPS2 TGFB1 DUSP5 PPP3CA NGRN LGALS3 DERL3 EGR2 INPP5F CA2 AHSA1 CD19 CMTM6 SPCS3 CD200R1 UQCRH SLC38A2 SSR1 IFI30 EIF2S2 UBE2B NPM1 EIF5 LY96 YWHAZ TLR10 BZW1 WDR45 PRR13 PCSK7 RPS14 CCNL1 SEMA4D FAM13B SLC44A2 WNT16 RHEB EIF5A CACYBP BAZ1A GBP2 MX1 GLUL PSMD8 CR1 DYNLL1 POLR1H LPXN MAP2K3 CD24 SNX29 COTL1 SIAH2 IER3IP1 BAG1 COX5B SYNGR2 ADAM15 GGH STAG3 ABRACL TP53I11 FOS GMPPA NAB2 NDUFA11 TOMM7 PDIA3 CD86 SLC35B1 DERL2 UBE2D2 RABAC1 NFKBIE AFF4 PHF23 EEF1D RPS4Y1 LAT2 CD74 B4GALT3 GOLPH3 ST6GAL1 MT-ND3 BACE2 TMED2 NARF HM13 ATP5MC1 CTSH IER2 GPX1 ZNF331 PACSIN2 STMN1 SRSF2 FABP5 ITGB2 ARHGAP15 DCPS TUBA1A IFITM3 PYHIN1 SFPQ SLC38A5 HPS1 SDC1 SAP18 IGF1 RND1 GBP1 NXF1 MYL12A CCL4 GLA ATP10D CASP1 TMED10 LY9 SLC25A32 GUCD1 TNFRSF13C RPL11 ADK SGF29 LBH IFNLR1 MCOLN2 DNAJC1 H2AC19 NCF1 S1PR4 DUSP10 SEC24A LRRC25 ATP6V1F DNAJB6 TNFSF9 ATP6V0D1 ARF4 TCL1A TNFAIP2 TALDO1 PLIN2 RPS9 BCL7A RNF139 SKIL DAXX POU2F2 FDX1 SIGLEC10 RPL27A EEF1A1 SNX2 ITM2A ZFP36L2 STIP1 SAMSN1 REXO2 ATP5F1E BLOC1S1 IL6R CD52 RPL14 MAP3K8 AKIRIN2 ANXA2 MRPL52 HVCN1 PDXK AURKAIP1 MRPL51 H2AC6 SRSF7 TUBA1B ARIH1 TOB1 IER3 UBA5 MYO9B TMED9 SEC61B ELL2 RBBP6 RPS27A FCRL1 ATP6V0E1 VIM BTG1 TSC22D2 NANS MEF2C RILPL2 BBLN DUSP1 CCNI UBE2I DCXR LRPAP1 ZCCHC10 ABHD5 TAOK3 PLD3 FGD2 FLI1 RHEX DAPP1 PNP ISCU TUBA4A RANBP2 RPS12 BRK1 NDUFA1 CREBRF PDE4B CXXC5 NFAT5 RASGRP1 SEMA4B YPEL3 ATP5MC3 NCR3 GYG1 APLP2 PRDX4 EMP3 COCH VAMP8 LCP1 NEK6 MT-ND5 FKBP4 SRSF9 SELENOW GTPBP1 SLC25A33 MIF STAT1 ARHGDIB NFATC2 EZR CD40 BLOC1S2 RPL36 LILRB1 RASSF6 GPR183 PLAAT2 GPR18 PEA15 NGDN RPL9 SRP72 IQGAP2 EIF4A1 PPP1R18 RPL13 EAF2 CHID1 HMGN2 TENT5C PTPRCAP RPS19 AP1B1 DEK SMIM14 INPP4A ZNF207 RPL37 EPSTI1 CTSC PSMB6 CALU SEL1L3 IRF8 TERF2IP MTSS1 CLN8 IKZF1 BTLA LGALS1 CST7 RPS3A KLF6 FXYD1 RPL29 HSPA9 ODC1 PRELID1 PPP1R14A FCMR BTG2 RPL18 HLA-DQA1 HLA-DOB ATP5MK MAGOH CRIP1 TMEM258 SSBP4 TAF1D PHPT1 AKR1A1 SOCS1 SELENOK C6orf62 SSR2 MYADM MTHFD2 FAM53C SELENOM ANAPC16 TRADD RASD1 CTSZ RPL10A KLF13 PLEKHA2 BIRC3 ARSA XBP1 CCDC167 H3-3A COL19A1 CIMAP1B CD68 CLINT1 SRGN OAS1 HLA-DQB1 PPP1CA BPTF UQCR11 HSPA13 PCF11 RPL12 NBPF14 P2RY10 KDM6B APOBEC3B CD53 YWHAH WIPI1 METTL8 GAS6 GSN TXNDC15 HNRNPA2B1 HSPA5 CKAP2 CKS1B CXCR5 PTPN22 PTGES3 ICAM1 SERTAD3 CYCS DDX5 BLNK SEC14L1 NFE2L2 SET SEC11C ATP5MC2 NPIPA1 GSTP1 PTPN7 TMSB4X UTRN SDCBP TRAF3IP3 LMAN1 GAB1 MANEA DBI ATP5ME HSPA8 CAND1 KLK1 B2M LYN SNX17 ELF1 CD27 PRRC2C ETS1 HIF1A RBM8A FGD4 SELENOS CD38 ARHGAP30 SPCS1 NUCLEOLIN SKAP1 IFNAR2 RPL26 SASH3 TNF GRAMD1C PLD4 BAK1 MOB1A DDX3X TXNIP CKS2 NSUN5 DTX3L FUS SEPTIN6 PDK1 CD83 FCHO1 PTPN18 RPL5 RNASET2 ERP29 SLC12A6 PPP1R15A MAPKAPK2 SQSTM1 MS4A7 MEF2D CCL5 CYRIA CHI3L2 TUBB4B HNRNPA3 PTDSS1 SON ATP2B1 USO1 RNF213 DOK3 ANKRD37 SIL1 FAM3C MCUR1 MSN HMGA1 XCL2 SRPRA HEXIM1 ID3 SESN1 SCARB2 CSNK1D PPM1D IKZF3 NOTCH2 TMEM59 STRBP CHCHD2 PRDX5 POLD4 OPN3 SMC6 JSRP1 RPL32 APPL1 SRM COPB2 TOP1 PRDX3 NAP1L1 ITM2C CORO1A RSRP1 OS9 MAT2A NDUFA13 P4HB RABGAP1L MT-CO1 DDIT4 CD72 HLA-DPA1 MANF RIN3 YY1 EDF1 ARFGAP3 IDH2 GPBP1 ARHGAP25 POLR2A PSAP CHPF HBP1 HSPE1 U2AF1 HSP90AB1 PLK2 LRIF1 RBKS HIGD2A SYK IL6ST IL10RA STRADB SEC24D RBM25 WDFY4 IGFBP4 BHLHE40 GRN VMP1 CD82 MPST EPRS1 DBNDD1 CAPN2 CYB5A FCRLA U2AF1L4 PRDX1 GOT1 CDK14 UBE2N DHX9 RPL35A PMAIP1 SKAP2 COX7A2 JUNB CCT6A IER5 CLIC1 CD1C RPS25 IL4R CPNE5 IFITM1 TOB2 PSMB1 NHERF1 JCHAIN SDF4 RPN2 SSPN ATF4 ITGB1 GPAA1 VAV3 CITED2 TPST2 PERP VPS37B EIF1 RPS13 PIK3IP1 RARA KMT2E MTPN PLAAT4 IFRD1 COBLL1 PIKFYVE NOP53 SLC11A1 EGR3 AREG ALOX5AP TNFRSF17 C12orf57 SARAF ATP6V0C CASP3 SP100 NAPA ST6GALNAC4 C1orf162 PRDX2 ACADVL ZBTB32 ARL6IP1 ZBTB1 ATP6V1G1 LDHA NR4A2 SEL1L RNF138 VOPP1 CD99 SEC11A RSRC2 FNDC3B SUB1 ARPC5L ARHGAP17 ZDHHC21 PPP3CC GABARAP SH3BGRL3 RIC1 ISG20 TCIRG1 INSIG1 CNPY3 NR4A3 KLF10 SPI1 IRF4 CSK RAB8B HCST PLEKHO1 TGIF2 SLC75A1 CLEC17A GBP4 CCDC50 YIF1A BCL3 TSTD1 FKBP2 FCRL3 SF1 ELOB IVNS1ABP RPL30 ATP6V0B S100A4 RPL15 TBCB CD44 GUK1 NAA38 S100A11 TMA7 EVI2B CDC42EP3 SNX9 CD59 UBE2S SNRPB PTPRC DDX39A HSPH1 CDKN1C BRD2 RBM4 BACH2 AQP3 GLCCI1 GAPDH SPAG4 SF3B1 RPS28 TNFAIP3 TAGAP RPS24 HPGD PLEK ERAP2 ALG5 PXK CD200 SUGT1 MYO1G XRCC6 RHOH RHEBL1 RAB11FIP1 ARID5A PTP4A2 HSPA1B ZBP1 PREB RPL4 UBE2A CHST12 RGS2 ERN1 MAPRE2 CRELD2 LMNA HNRNPH3 RNF5 IDS LY86 PLAAT3 LMAN2 ZNRD2 TMSB10 RPS27L ATF3 SHKBP1 LITAF TUBB2A CD79A APOBEC3G STAT3 RPL8 TIMM8B WSB1 TMT1A B4GALT1 UQCRC1 SEMA4A TBCA BLCAP HNRNPH1 HCK IFI27L2 GSTK1 CEBPD OSER1 UBB CIITA AKIRIN1 HNRNPAB CD320 MACROD2 SPEN GZMK TIFA LIMD2 MAP4K1 ITGA6 BCL2A1 TFEC PIM2 CLIC4 ARL4D CRIP2 AGTPBP1 SYT1 SEMA7A PPIA CALM2 IFITM2 RP9 KMO RPL7 NCOR2 USPL1 SP140L PLXNC1 SLC1A4 NAA50 MTDH NXT1 CDKN1A TMEM208 TXNL4A ATP5F1A NFKB1 MZB1 APBB1IP HSPA4 CAPG COX8A RAB30 IGLL5 RPL21 CHORDC1 LILRA4 MBNL1 RHOB MARCHF3 ARPC1B KBTBD8 MEF2A PFDN5 HSP90AA1 SURF4 TGFBR2 ARF1 ADA2 CCR10 GAPT CCNG2 SMAGP PARP9 LARGE2 NSMCE1 NME3 DDX6 SOCS3 NDUFB7 LACTB CHMP7 SEC61A1 ABLIM1 ZNF706 FKBP11 SGK1 SH3TC1 CORO1B POLR2L NABP1 SSBP2 SAR1A BLK ATG3 RHOA PDLIM1 SYTL1 CAPZB MRPL18 MAP1LC3B RACK1 HSPB1 ZNF800 UBR4 SRP9 DCK MRPL40 NFKBIA MGAT5 YBX3 CYTH4 SELENOH MYLIP RNF19A RTN4 UBE2G1 SPATS2 NFATC3 LIME1 TESC CCPG1 CALR NT5C NDUFB4 NDUFS6 MCL1 CISD2 RIPOR2 MCTP2 PYCARD OST4 KLF2 CEP128 RPS15A HSP90B1 RPN1 TAGLN2 AIM2 LSM10 GPR15 SH3BGRL TPM3 HLA-DRA IL21R KLF3 EVL PLP2 LILRB4 PSMB9 VSIR ZNF593 PKM ACP5 RLF CCT2 ZFAND2A NASP ABCB9 CD55 JUN ZFAND6 KHDRBS2 IFI44L TYROBP TCTN1 DDOST FTL STT3B TSC22D3 RPS7 RPL38 ANXA2R H2AX PRCP NFKBID ACTG1 ANKRD28 PRAG1 DHRS9 NEU1 LASP1 RAB29 ARRDC2 BST2 PLCG2 MFF ALOX5 KRTCAP2 TUBA1C ARL5A FCER2 IQGAP1 SDE2 CTSD PFKL CYB561A3 TBC1D10C CIB1 USP15 PRDM2 NDUFS5 ZC3H12A GPX4 LAPTM5 RPS27 ZBTB38 SERF2 COX5A MYBL2 S1PR1 PPP1R10 TECR AGPAT5 AP3B1 PHACTR1 PDIA5 YTHDF2 AKAP13 S100A6 RPL39 FGR CREM DDIT3 EDEM1 GNLY PSMA5 SSR3 GMPPB COPG1 ZEB2 GLS YPEL5 REL R3HDM4 BAZ2A AMD1 CCNC SEPTIN7 ATP1A1 COPZ1 CD37 SCAF11 NME2 RGS16 IFI27L1 LAIR1 PNRC1 BAG3 NRROS STK17A COX6B1 RPL22 ID2 ITGB7 PRNP ATP5MJ YIF1B RALGAPA1 TRAM1 H1-10 TMBIM6 KDELR2 IRF1 PDIA6 SLAMF6 AFF3 NSMCE3 RRBP1 ATG101 DUSP2 ARHGAP24 TXNDC5 MGAT2 HLA-DPB1 MAN1A1 IRAG2 HDLBP TMEM154 CYBC1 ZNF107 SLC38A1 MT-ND6 PPRC1 CD22 CD84 SLC44A1 HMOX1 TKT PPDPF C12orf75 PRDM1 GADD45B ST13 PTPRK

Column: ADVS-10-2303913-s008.xlsx-Table_S7-Table_S7_Gene_sets_for_signature_scores
Caption: Seurat at single‐cell level. Each module was calculated with its corresponding gene set (Table **S7**)  Supplemental Table 7  Click here for additional data file
Genes (86): CXCL3 IFNGR1 TNFRSF12A TLR2 IL13RA1 IRF1 CSF2 LTB CBL CXCL1 IL9R TYK2 IL1B SOCS1 MAP3K8 FAS ACVR1B IL6 PF4 HAX1 STAT2 JUN CXCL10 PTPN2 PTPN11 INHBE OSMR TNFRSF21 LEPR PIK3R5 IL15RA CD44 IL17RA CXCL11 REG1A IL2RA STAM2 CXCL9 ITGB3 A2M PLA2G2A IL18R1 IL12RB1 IL4R CD38 GRB2 PDGFC ITGA4 DNTT BAK1 IFNAR1 PIM1 CXCL13 SOCS3 IL1R2 CD14 CCR1 IL1R1 CSF2RB IL2RG CSF2RA PTPN1 IL7 IFNGR2 CSF1 ACVRL1 MYD88 IL3RA IL17RB CCL7 STAT3 IL10RB EBI3 TNF HMOX1 CSF3R IL6ST TNFRSF1A TGFB1 CD9 TNFRSF1B IRF9 CD36 CNTFR CRLF2 STAT1

Column: ADVS-10-2303913-s008.xlsx-Table_S7-Unnamed_1
Caption: Seurat at single‐cell level. Each module was calculated with its corresponding gene set (Table **S7**)  Supplemental Table 7  Click here for additional data file
Genes (22): PRKCA RIPK2 RELA BCL10 TNFRSF1A CHUK ATM NOD2 BIRC2 TRAF6 CYLD MALT1 TNF NFKBIA IKBKG UBE2D3 XPO1 RAN ERC1 TNFAIP3 NFKB1 IKBKB

Column: ADVS-10-2303913-s008.xlsx-Table_S7-Unnamed_2
Caption: Seurat at single‐cell level. Each module was calculated with its corresponding gene set (Table **S7**)  Supplemental Table 7  Click here for additional data file
Genes (8): TAPBP HLA-A HLA-B TAP1 TAP2 B2M HLA-C ERAP1

Column: ADVS-10-2303913-s008.xlsx-Table_S7-Unnamed_4
Caption: Seurat at single‐cell level. Each module was calculated with its corresponding gene set (Table **S7**)  Supplemental Table 7  Click here for additional data file
Genes (7): PRF1 GZMH GZMB GNLY FGFBP2 NKG7 GZMA

Column: ADVS-10-2303913-s008.xlsx-Table_S7-Unnamed_5
Caption: Seurat at single‐cell level. Each module was calculated with its corresponding gene set (Table **S7**)  Supplemental Table 7  Click here for additional data file
Genes (7): TIGIT LAYN PDCD1 CTLA4 LAG3 HAVCR2 ENTPD1
